Paper: PMC7753997
Source: Rummagene, which extracts columns of genes from supplementary tables. Genes are given as human symbols even where the study used another organism, and not in the table's order.

Column: JCMM-24-13876-s009.xlsx-Sheet1-Unnamed_1
Caption: of the potential target's proteins with the species limited to ‘Homo sapiens’. (see Table **S1**)  Table S1  Click here for additional data file
Genes (438): UMPS TGFBR2 GALE HSPA1A ADH1B DAPK1 ACE PRDX5 SULT1A1 APAF1 HSPA8 TGM2 ITPKA GSR ACAT1 REN CFD TEK PAPSS1 XIAP PPARD PDE5A FDPS VDR RIDA ADK PTK2 CRYZ MAN1B1 ST14 SYK RAB9A BCHE AURKA APCS TRAPPC3 ALDH2 F10 CDK5R1 MMP8 TNNC1 PCK1 RORA MAPK12 LDHB AR FGF1 CTSD ANXA5 BTK SRC ITK HSP90AA1 ERBB4 FAP LCK GSK3B BCAT2 IL2 TPSB2 CRABP2 MAOB NR1H3 LGALS3 BMP2 MAP2K1 RAF1 YARS1 RARA CRAT CDK7 MTHFD1 TTPA JAK2 MAOA ATIC THRA TPI1 FECH KIF11 ESRRG CA1 ALB ALDOA GSTA1 FABP4 CCNT1 DPEP1 ANG SHBG NR1I3 DHFR AMD1 OTC RARB PDE4B SIRT5 EPHX2 GSTM1 EIF4E CTSS PIM1 UAP1 HPN GSTP1 BCL2L1 AMY2A SERPINA1 DTYMK SORD NDST1 ARF4 ARL5A AKR1B1 MMP3 BPI CLC CD1A HSD11B1 NT5M NME2 KYAT1 GSTA3 GLO1 HAGH PITPNA CAT FABP3 GC IMPDH2 MET PDE4D HSD17B11 TYMS CASP1 GNPDA2 NCS1 QPCT TYMP PDK2 METAP1 RTN4R PDHB AKT1 TPH1 GPI TK1 RAC2 SELP SNRPA CMA1 CLIC1 TNK2 RAB11A B3GAT1 EPHB4 NQO2 CLEC4M RNASE2 HSD17B1 ESR2 DDX6 ADAM17 CYP2C8 IGF1 DCK CYP2C9 CA2 FGFR1 PCTP CANT1 PLAU WAS PMS2 ICAM2 GSTZ1 PNMT CDK6 AKR1C1 KMT5A CTSL ATOX1 GNPDA1 BIRC7 ARF1 PAH DOT1L SOD2 PAK6 FABP6 ESR1 AMY1B PRKCQ METAP2 PIK3CG HMOX1 F7 HRAS MIF GM2A REG1A PRKACA GMPR STAT1 ABL1 LGALS2 PARP1 PSPH LGALS7 AVP PSAP MMP16 MAPKAPK2 HK1 CSNK2A1 BLVRB CBS RHOA HDAC8 THRB PLA2G10 SRM GBA1 HNF4G STS SULT2A1 C8G C1S AKR1C3 PDE3B HINT1 KAT2B FNTA RAP2A CASP7 PTPN1 DCXR NOS2 CCL5 AKT2 PLK1 CDA PLEKHA4 F11 APOA2 NOS3 CALM2 CA12 MTAP TGFB2 BAG1 PGF HEXB CTSB RAB9B BACE1 MMP7 F2 AK1 RARG GATM SETD7 HNMT TAP1 RHEB CLK1 CFB PPARG PDPK1 RNASEL IMPA1 FGG RAB5A BMP7 GSTO1 SULT1E1 FOLH1 CTNNA1 CTSV ARHGAP1 FGFR2 G6PD CSNK1G2 FKBP1A RFK GMPR2 TGFBR1 PKLR RAN PFKFB1 ARG2 FABP7 NR1H4 PPP5C ARSA IGF1R BST1 CBR1 NUDT9 SPARC IVD PPCDC ADAM33 PROCR ADAMTS4 CLPP CHIT1 PTPN11 AMY1A RND3 HPRT1 GLTP LSS MAPK14 HMGCR MME DCPS TTR PLAT AZGP1 PADI4 CHEK1 DUSP6 EEA1 FKBP1B ACP3 GRB2 SULT2B1 ARG1 OAT CYP19A1 CTSG MDM2 KIT SEC14L2 CTSF PAK5 JAK3 WARS1 PGR EPHA2 CDK2 NQO1 RNASE3 BRAF DUT HSP90AB1 C1R KDR GALK1 DHODH CTSK GCDH RXRA RXRB MMP12 RBP4 SPR NMNAT1 PNPO AKR1C2 PCMT1 CALM3 ITGAL NPR3 NR1I2 ISG20 RAC1 CCNA2 ACE2 AMY1C ALAD ABO ELANE NR1H2 MMP9 GSTM2 ARL5B CALM1 HCK APRT INSR PNP HADH DPP4 FKBP3 TREM1 NR3C2 S100A9 NR3C1 LCN2 TGM3 NNT HPGDS MMP2 MAPK1 ZAP70 DDX39B ADH1C LTA4H PPIA LTF PPP1CC PIK3R1 CSK GP1BA GSS GCK MMP13 SHMT1 MMP1 GART AGXT UCK2 GLRX FABP5 CDC42 PLG PLA2G2A BHMT GSTT2 SDS CES1 AHCY CPB1 PYGL SELE CASP3 CD209 LYZ PPARA ME2 EGFR FCAR ACADM MAPK10 MAPK8 IMPDH1

Column: JCMM-24-13876-s010.xlsx-Sheet1-Table_S2_Atherosclerosis_Genes
Caption: 44 , 45 The AS‐related genes and their relevance scores are shown in Table **S2**  Table S2  Click here for additional data file
Genes (547): ESR1 COG6 MAPK12 IL12A ADRB2 IFNG MTR UBA7 IKBKG TGFBR1 ADAMTS13 CASP3 PRKDC UTS2 RAN MRE11 ABCC1 XDH ANTXR1 SERPIND1 IL10 SELPLG VCL NR1I2 ADD1 F2R CSF1 CCR2 APOC1 TNFSF10 GFPT2 SDC2 FOXO3 MGAM CXCL16 LPL THBD IKBKB PPP1R17 ALMS1 MEF2A GHRL EIF2B2 RHOA HIF1A SERPINF2 AGTR2 SELL PLA2G7 NFE2L2 TRPM7 MAPK10 CYP7A1 COL8A1 AHSP MB P2RY1 FLT1 OLR1 SPG7 FGF23 PIK3CG DPP4 GJA1 APOA1 VCAM1 CAT HGD SREBF2 VKORC1 NOTCH4 TGFB2 PRKCA PSMA6 DCN SRC EDNRA F8 ELANE PTGIS SPP1 GJA4 NOMO1 VIP GFAP CRP PF4 ROCK1 CXCR4 SDC4 RPA1 H2AX ADIPOQ ITIH4 KL JUN CLEC4A CRH DYNC2LI1 PGF THBS4 CCL5 F5 NCEH1 CEL BANF1 BMPR2 MMACHC CYP19A1 SGO2 TAAR5 PRKAA2 CD40LG C4A BMP6 ITGAV F10 TWIST2 FGF2 IL1R2 ABCC8 SORT1 NPC1L1 ITGA2B FOXP3 RELA PPARGC1A BCAR1 TGFBR2 TOR2A ALOX15 TGFB1 RECQL4 PHACTR1 MT-CYB STAR ALDH2 ABCB1 TGFB3 NOX1 ALPL GUCY1A1 PLTP APOA4 IGFBP3 THRB IL1RN CHUK GSTT1 TNF LIPI NR3C1 ADRB1 RHOG EFEMP2 EXO1 PON2 PDGFA CHST1 MMP9 RSAD2 GPIHBP1 PAPPA ACHE XRCC5 SOAT1 HELLS XYLT1 CDH5 MPO SOCS1 FABP3 PSEN1 C9orf72 SCAP LCN2 MAPK1 IBSP MAPK8 CST3 CES1 FGB MMP1 NOMO2 CXCL12 IGFBP1 PPARA GPT FDX1 BCL2 ABCC2 CCL13 FGA PIK3CB ZMPSTE24 CCL2 PON1 DUSP1 PTGS1 SQSTM1 TLR4 BDNF CMA1 C3 CDH13 RND1 BHMT PIK3C2A APOC3 CIITA NR3C2 GGT1 CCT7 NFKB1 TNXB APOA2 PDE4D CD40 MTRR COG2 RPSA APOC2 TNFSF11 NPY ANGPTL3 PALLD KLF2 CFTR CYP1A1 PRL NQO1 RECK PROC EDN1 SOD1 HTR2A DNMT1 PPBP AEBP1 AGXT PLAT LOX LMNB1 CCDC170 PRKAR1A CCL11 GSTM4 FABP4 LGALS2 COL4A1 MYDGF CHST2 SRY COL3A1 NPPB ITGAM CYBA PTPN22 CAV2 LCAT HS3ST1 IL1R1 CXCR2 RAC1 VWF CYP4A11 SREBF1 REN WRN CEP19 F3 LIPA CBS APP MEF2C MMP14 ALOX5AP FEN1 PLCG1 ACTA2 MFAP5 PTK2 PNLIP SELE APOB ELN ITGB2 NOTCH1 MGAT1 POLB FDXR SOD2 MTHFR EGR1 CASR SYP LIPC MMP2 CDKN2A ACE XYLT2 NBN LEP F13A1 CD5L VEGFA AKT1 SERPINC1 KDR TNFSF4 SMAD3 LIPG ITGA2 HP PDE5A GNB3 TP53 KCNJ11 MMP8 NOS3 RFC1 TFPI SAA1 IL1A SERPINE1 CYP2J2 LRP6 LDLRAP1 TNNI3 PROCR CHI3L1 SLC2A10 IL1B ALOX5 LPA NPPC PRKG1 CETP PLA2G2A PDGFB ANXA5 PCSK9 SLC39A2 CTSL CTNNB1 LDLR AGXT2 NCF1 EPHX2 IGF1 ARID5B SCARB1 LAMA1 RETN ABCG5 AOC3 APLN AGPAT2 PRKAA1 MME F2 ECE1 FMR1 CX3CL1 INS GCLM TNNT2 CCR5 MMP3 PSEN2 ANGPTL6 ANGPT1 CASP1 CTF1 CD163 NR2E1 CHGA MGP GGCX JAK2 TNFRSF11B HMOX1 CX3CR1 SHBG ITGB3 ENG ADM ABCG1 NAMPT SOAT2 NOMO3 ABCG8 CYP2C9 NR1H2 APOM IL18 HMGB1 EIF1AD PPARG GSTM2 SST AGER APOA5 KCNQ1 GFPT1 CYP27B1 TUG1 LIPF HMGCR CSF1R SERPINB6 ICAM1 ACE2 KNG1 MYH11 APOBEC1 TRERF1 MYLK ACAN BMP4 IL6 ACVRL1 MAPK14 NR1H4 TGFBR3 PIK3CA CYP3A5 AHCY SORL1 NOTCH3 GHR CD36 F11 PPARD CLU SELP GSTA4 TCF7L2 IRS4 ANK3 HBG2 GCLC ADPRS MTTP PLP1 NLRP3 NDE1 CD14 NPC2 PRNP BLM GRN MSR1 KEAP1 GP6 HTRA1 EGF ABCC6 NPPA TIMP1 SLC10A2 ZNF687 FOS NR1H3 FGG BSCL2 ANKH TXN NPC1 PTX3 POMC F7 KCNJ5 MCM9 AKT2 IL17A HSPD1 LTA4H CXCL8 CYBB LTA PON3 NOS2 CAV1 RECQL APOH TLR2 GSTM1 MAPK7 GSTM5 CYP27A1 TNFRSF1A ALB COX5A AHSG APOE FABP2 TPM4 FBN1 RECQL5 GSTP1 GP1BA GSTM3 IRS1 PCSK2 BGLAP ABCA1 RNF213 UCP2 AGTR1 TGM4 IL4 BGN VTN CTH LRP8 JAG1 P2RY12 FOXE3 DHX9 BCAR3 MAPT AGRP ENPP1 PPOX TXNRD2 CDKN2B LRP1 CYP2C19 VCP CP POSTN MIF PTGS2 AGT LMNA GSTO1 CCN3 ACTC1 LPXN STAT3 CD34 PLG TTR PECAM1 SIRT1 SOD3

Column: JCMM-24-13876-s015.xlsx-Sheet1-Unnamed_1
Caption: 51 models with significant differences were found in the model group/DSYM group, see Table **S7**  Table S7  Click here for additional data file
Genes (27): IL2 CXCL9 EGF CCL2 CD27 FLT1 TNFRSF11B CD80 SPP1 CD40LG CXCL13 MMP3 TNFRSF13B CXCL11 TNFRSF19 BTC MMP2 IGFBP3 CCL19 FRZB CD36 IL5 CD48 VEGFA DLL4 IL6 IL17F
